Source: Rummagene, which extracts columns of genes from supplementary tables. Genes are given as human symbols even where the study used another organism, and not in the table's order.

Genes (1173): COL12A1, NGLY1, NPTN, DBN1, RFC2, MACROH2A1, SLC1A5, SH3GLB1, RTN4, TWF2, ARPC1A, MYLK, RPL27A, NF2, LMAN1, P3H3, IMPACT, PURA, POFUT1, SMARCE1, RBMX, SNRNP70, TPM2, ILKAP, COL15A1, CCT6A, ESYT1, MMP3, SERPINE2, EXOC5, SLC12A9, EHD3, ATP5F1B, EIF3L, PAAF1, VAT1, LASP1, AP2A2, PDLIM5, GALK1, MAPK3, NLE1, LOC102724159, TRIOBP, TUFM, QPCTL, PDIA5, MECR, ASMTL, XRCC6, CCT2, CSNK2A2, NIF3L1, SMU1, AFG2A, CLPX, TGFBI, CALR, PGM2, PARVA, EIF3D, HSPA5, COPS3, CTNND1, HLA-C, GMPR2, PTK7, GUF1, DPP9, ARMCX3, NIBAN1, CAST, EIF5, CCDC93, CWF19L1, TNPO3, BZW1, COL16A1, ACTR10, HABP2, PALLD, VPS11, SNRPB, SCCPDH, SMARCB1, CDC16, RBM17, ATG7, HPDL, POR, NOL11, SMPD1, CNP, RPL7A, GAA, NOL7, RIC8A, EEFSEC, GSR, TUBA1A, SHFL, PPP1CC, SCYL2, DLST, DNAJC7, BPNT2, COPB2, PPIB, ME2, MRM1, OGDH, ACLY, JUNB, FLNB, MTM1, BRIX1, SET, BABAM2, REXO4, TFB2M, ECI2, EPS15L1, EIF2B4, ARAF, HNRNPA0, RDX, LAMP1, CANX, CERCAM, TRIM26, FYTTD1, SMN2, CRK, LETM1, TRMT6, SLC7A1, MEN1, SMARCA1, PYROXD2, IFI16, EXOC1, WARS1, G3BP2, SLC7A6, LMF2, MCM6, ATP5F1A, VPS33A, ACAA2, KPNA3, CAPN2, CRELD2, EIF2D, ATP2A2, ACTN1, AHR, NEGR1, MECP2, SRP72, SYT7, GSS, EIF3I, KARS1, MYOF, MATR3, PSMD13, FBXO22, BCKDHB, PPP1R7, TBC1D23, EEF1D, UBE3A, HNRNPA1, MLST8, LMAN2, UROD, SORD, RELA, MMP2, ZNF326, ARL6IP5, SRPK2, CORO1B, MASP1, MRPS22, PACSIN3, FHL1, TLN1, SETD3, STK38, RBM39, PSMC1, ALDH9A1, ACADS, SGPL1, VPS26B, PACSIN2, PLAT, WNT5A, RTF2, CDK6, TOR1B, GLUL, IGBP1, RPL28, SEPHS1, TNFRSF11B, HSD17B4, SLC1A3, ATG3, PURB, AKAP8, SNTB2, EPM2AIP1, DDOST, LPP, CACNA1I, LIMS1, COPS5, NAGA, CLTC, UBA1, TRIM25, CORO1C, PCBP1, ACAD8, NONO, ACAD9, ACIN1, SACM1L, PWP1, IRGQ, P4HA3, VCP, GTPBP4, EIF2S1, PTGR1, DDAH2, GNL3, NELFB, SRP54, RCOR1, NSMCE3, TXLNA, PRPSAP2, OSBPL8, PGK1, GALE, NUDCD1, FXR1, ADD1, IREB2, RPLP0, GBA1, LAP3, ATL3, SERBP1, SERPINB9, DRG1, CRKL, GLYR1, ADD3, XRCC5, COPB1, DSC1, SLC25A13, THRAP3, H1-2, GNB2, ACOT7, PSPC1, AHNAK, MTHFD1, CPM, P4HB, PDXK, CSNK2A1, COPA, NMI, GNAI1, HSP90B1, RPN1, CAVIN3, ARG1, AP1B1, AFAP1, TRIM32, LRRC40, IGF2BP1, SERPINB12, MRPS27, SERPINB2, TCIRG1, ACTB, SCD, KIFBP, RPL3, GFUS, GNL1, DKC1, PPP5C, NAP1L1, GBP1, PAPSS1, COLGALT1, DAP3, WBP2, COPG1, UCHL5, GSDME, RRBP1, SRSF7, NT5E, ASPH, NCOA5, CARD9, RPS2, ALCAM, AP2B1, BCL7A, LMNA, FUCA1, ANPEP, INTS6, AIDA, TNFAIP2, PRKAA1, SNW1, ACTR1B, FZD2, EIF2B2, CTBP1, CDK5RAP3, BCLAF1, WDR36, NT5DC3, PXN, PHKG2, HEXB, SEC13, FUCA2, IMPDH1, P4HA1, TUBB2A, PLXNB2, EIF3G, SCFD2, ABCF3, GNAI2, FBLN1, TARDBP, PSAP, MTA2, TRMT10C, XPNPEP3, VTA1, ANKRD36C, VPS33B, HNRNPA2B1, HSPD1, RANBP9, FLNA, CTSL, CYP51A1, PSAT1, RAD50, CEP135, WDR3, MAP2K3, RPRD1B, CNN1, PCCB, SEH1L, PPP3CA, GNAS, CPSF6, MMAA, TSPYL1, BST1, TRMT61B, MCM4, GTF2H2C, QNG1, VPS4B, POLR1C, AEBP1, COLEC12, HSPH1, PSMD6, NPLOC4, LRPAP1, M6PR, LRRC47, HNRNPUL2, MDH1, CPNE3, RBBP5, SPPL2A, DSG1, AKR7L, MCM3, MAP2K2, TBL3, COPS4, GNS, PSMC6, CCNK, NUDC, KIAA2013, RO60, FBLN5, RP2, ANXA2, HDAC2, STAT5A, PDLIM7, PTPN1, SLAIN2, SAMHD1, THBS1, GTPBP6, FUBP1, ARG2, INTS11, GALNS, CDC73, TPM3, RPP38, TTC39B, PON2, POGLUT3, AKR1B1, APOL2, SF3B1, APEX1, MBNL1, RPL13, AKR1A1, ETFA, CAPZA2, IL13RA2, TUBB3, DLAT, ATAD3A, KIF2A, MTHFD1L, GPT2, PARP12, SERPINB8, RRP9, AGO3, AIP, CAP2, STAT1, GNAI3, TXNRD1, P3H4, EIF3J, ACP2, DCTN4, PTGS2, CLN5, GNA11, PRRC1, GUSB, ALDH7A1, PRPF19, MATN2, CSDE1, RBFOX1, MRPL37, SRRT, ARCN1, EIF4G1, G3BP1, FNTA, ATP1B3, RFC3, BCAT2, NAMPT, GATAD2A, ANXA6, DDX52, SMAD2, SAMD11, AACS, PFKM, YBX3, NELFA, PPT1, QTRT1, DENND10, L3HYPDH, EOGT, SERPING1, ADH5, FDFT1, SELENBP1, HDAC1, FECH, COL1A2, TUBB6, PRKAG1, PLD3, HNRNPUL1, SWAP70, EDEM1, CFDP1, TRAF1, FLNC, TTLL12, EPB41L3, SRSF10, NSUN2, CTSZ, MYG1, STK38L, GNB1, TRIP6, DDX17, SRP68, WASL, ANAPC7, MAN1A2, HLA-B, ACBD3, STING1, MTIF2, HNRNPU, ARHGAP42, NAPG, PGM3, AKAP12, MANBA, IKBIP, PDE12, RETREG2, APP, NHLRC2, FLT1, MARCKS, HDX, DYNC1LI1, HTRA2, CASK, ACTBL2, FDPS, HK1, ACTG1, ILF3, SERPINB6, PPP2R2A, UGP2, TCAF1, HSPA1B, ANO6, TIMM50, GMPPA, YARS1, THOC3, TMPO, THOC1, TBL2, CIAPIN1, USP39, FSTL1, PYGB, CNOT12, IDH3B, AASS, CDC40, NIBAN2, PRR14L, ATP6V1A, NUDT19, RARS2, TOR1AIP2, RBM14, FADS1, SMPDL3A, COASY, NADK2, NUCLEOLIN, HM13, PTPN11, MIPEP, ABR, GSK3A, SAE1, EIF2B3, TTC1, PLAUR, PBDC1, NUBP1, IVD, TBC1D10A, TMEM106B, H6PD, MAP1B, CYP7B1, PAK2, UHRF1, METAP1, SF1, RNF2, MRPL38, ATP6AP1, IGF2BP2, FUT8, RPL18, MRPS31, PPAN-P2RY11, PAF1, SDF4, MRPL39, PTGR3, U2AF2, GMPPB, P4HTM, BPNT1, CDK11B, FBP1, TTC39C, PGM1, HARS2, ABCD3, GDI1, PTPA, SNRNP40, H1-5, PTX3, RCN1, COQ8B, IFIT5, ADGRE5, ACTN4, CDKN2AIP, HNRNPF, MVD, ANXA1, TFG, YBX1, DPP8, CTPS2, DARS2, CDK7, CSF2RB, POLR1F, CKB, FBXL8, PBK, MAGED2, RPS3, DDX41, CPZ, MVP, ZYX, OPA1, EHD4, MICU2, ARIH1, TCP1, DDX23, PSMD1, CNN3, USP14, COL6A3, ALDH1L2, PRPS1L1, KIF7, ZNF439, ADRM1, LSG1, HNRNPA3, POFUT2, AIMP2, COL1A1, RNPEP, DHCR7, DNM1, HSPA12A, PFKFB3, PLEKHO2, PPP1R12A, PRPSAP1, CPOX, PPP2R5C, P3H1, RPL5, DEK, HSP90AB1, CALU, AKR1C3, KPNA4, LIPA, VPS26A, H4C11, PRMT5, SLC16A3, NAP1L4, JAM3, HDHD5, TSR1, TMEM214, CORO2B, SRPRA, UGDH, FIBP, RPL29, RPL7, CD63, STT3B, SLC27A4, DDX3X, PPP2R1B, RBBP4, CAMK2G, LRP1, ARMC8, NOP2, NOP56, SNTB1, PDP1, SRSF6, ANXA7, GANAB, TGFB1I1, HNRNPH3, UBQLN1, PTGS1, PUS1, PICALM, RNH1, DYNC1LI2, EIF3M, PSMD2, EXOSC9, CD47, GOT2, INPP1, ERLEC1, TRAP1, MME, RSL1D1, S100A8, MTA3, LONP1, MFAP1, WASF2, FARSB, UBLCP1, NPM1, PCOLCE, TOP1, RBM28, SLFN13, THOC6, LANCL1, AP1M1, AP3M1, ACTR2, CPNE1, SDHA, FASTKD5, TBC1D13, SNRPD3, ACADSB, NUP107, ERO1A, PTGIS, ANXA11, VPS16, MCMBP, FAM50A, PPP2R5D, NT5C2, SGCD, PDIA3, PRKACA, FTO, CHDH, COG6, TPBG, RAD21, BZW2, SEC31A, ARSA, PRNP, TWF1, CCDC22, BCCIP, HSPA14, CSNK1A1, VPS45, MGME1, AARS2, FKBP10, TAF15, DDX21, RPA1, TXNRD2, TNPO2, FXR2, ALDOA, EIF2S3, PLOD2, MAP4, SLC44A2, THY1, GYS1, DNAJB4, PDLIM4, JUP, DYM, H2BC5, DPP7, ACSL4, ARPC1B, FERMT2, PABPC4, PAFAH1B1, ASCC2, HSPBP1, B4GALT5, RARS1, ALDH6A1, TMLHE, ACSS3, CD44, SQSTM1, SRSF8, CRAT, ACSS2, DBR1, ESYT2, UTP4, LOXL2, MFGE8, HP1BP3, LMNB1, MSN, AIFM2, CAPN5, VPS53, STRAP, RPL6, SH3GL1, PSMD4, TRAF2, HYOU1, UNC45A, WDR5, ATP1A1, ANAPC2, FARSA, RDH10, NUMBL, WDFY1, DDX18, ASCC1, SIAE, SUCLA2, HACL1, MCCC1, VPS18, MAPK14, SHMT2, AIFM1, GNA13, METTL3, ARHGEF2, PCYT1A, UPF3B, RPL14, HSPA4, SYPL1, PLBD2, SLC44A1, WDR77, ACSL3, NXF1, GXYLT1, CWC27, PDLIM1, PDE4DIP, ILF2, PPP1CB, SURF4, PRCP, TPM1, NOP9, PDPR, GPNMB, ICAM1, AIMP1, RANGAP1, SEC61A1, ASNS, PMPCA, DPYSL4, EFEMP1, PIGK, AAR2, PRDX1, TPP1, NDUFA10, LPAR1, CDK9, ADA, SSR1, DRG2, DPYSL2, ADPGK, TYMP, RHOT1, APEH, TRIM21, SUN2, API5, NOLC1, PPP4R3A, SLC3A2, QARS1, PRKACB, ISY1, RLIG1, TBL1XR1, DNM2, SARS2, SIL1, TUBB4B, AARS1, P4HA2, MXRA5, TNC, EARS2, ACADM, NECTIN2, HSP90AA1, EIF3E, CPQ, FBL, OGFR, HSD11B1, PRKG1, ACOX3, CDC23, RCL1, EIF2A, PGM2L1, POLDIP2, SERPINH1, ACO1, PARP1, MNAT1, PKM, OXCT1, CIAO1, HLA-A, RECQL, FN1, SCARB2, PABPC1, RASA2, LOXL3, TFB1M, NDRG1, EIF2AK2, SRM, AGPS, CORO7-PAM16, BCKDK, PES1, TBC1D15, DDX54, RFC4, ATP6V1C1, ALDOC, HNRNPL, SLC16A7, MAPK1, ERAP1, ANXA5, SF3A1, PRKCA, DNAJB11, USP46, CPSF2, HNRNPDL, EXOC2, PLTP, AMPD2, MRGPRF, SAFB2, RTCB, SLC16A1, CTSF, ADPRS, PIGT, BKGD, HNRNPM, CPSF3, PCK2, RCN3, RIOK1, CARS2, LARP7, KHSRP, LMCD1, PLEC, TNPO1, USO1, HACL2, PABPN1, RMND5A, ALDH1A1, GTPBP10, OTUD4, ABCA4, RPSA, NOC4L, PAPSS2, SPARC, KLHL22, SEPTIN9, SLC35E1, SNX4, PRKCSH, HNRNPD, MTDH, PLCH1, ITGB1, PPM1A, PPP2R1A, ATIC, GFPT2, SERPINE1, DPP4, SUCLG2, GFAP, GAPDH, DIPK2A, KANK2, CTTN, WDR26, VCL, EIF3C, MOXD1, NUCB2, AHSA1, CARM1, MRPS35, FKBP9, EML3, COIL, ACADVL, FMO1, MYH10, RRM2B, CSTF2, PRMT1, TRMT1, LRRC59, TBC1D17, PTPRA, TCEA1, STXBP3, RPS9, EXOC7, SNX18, CD82, RCN2, EIF5B, UTP3, CENPV, CALD1, COL6A1, QPCT, FAP, GET3, ACAA1, MCAT, MYH9, DFFA, DNAJC3, PRMT3, NIFK, CNN2, SEC24C, DBNL, ITPRIP, GTPBP1, GSN, RRP7A, ACSF2, MMS19, EIF3H, NANS, WDR1, TMEM43, LARS2, MAP2K1, GALNT2, EIF3B, STXBP1, PDHA1, RRM2, ELAVL1, ARMC9, SND1, GFPT1, ALDH2, MDH2, PDIA4, NARS1, LUC7L2, TMX3, MAPKAP1, CAB39, PTCD3, ALDH4A1, RRAGB, RUVBL2, CAPZA1, KCTD12, CTSB, STAU1, ADSL, CTPS1, PRPF38A, PUF60, TRA2A, DLD, PIK3C3, COL5A1, HSPA2, EEF1G, ALDH1B1, PTBP1, AP2A1, ENO1, TM9SF2, CKAP4, HSPA8, DDX3Y, PDCD6IP, ACTC1, NDUFS1, TUBA1C, PSIP1, EWSR1, ATP6V1H, GDAP2, EHD2, ABCF2, CUL4A, TUBB, EPN1, HARS1, CTNNBL1, PPP1CA, TOR1AIP1, FARP1, DCN, ALG2, PHGDH, ABCE1, EHD1, CTNNA1, NOP58, AHCYL1, GNB1L, NAPRT
Column: elife-68312-supp1.xlsx-METTL3-data-gene_name
Caption: Among these, CPSF1, WDR33, and Fip1 provided the clearest FLAG-mediated immunoprecipitation data (Figure 1B–C, **Supplementary file 1**)  Table: Mass spectrometry quantitation of proteins from T. gondii CPSF and m6A writer complexes.Mass spectrometry-based proteomic analysis of Flag elution identified CPSF1, WDR33, Fip1, PAP, METTL3, METTL14, and WTAP and their partners. The identities of the proteins (accession number on ToxoDB, gene name, and description) are indicated. For each protein, MaxQuant reports an intensity-based absolute quantification (iBAQ) value, a measure of protein abundance

Genes (1331): CDC16, SEPTIN2, PPWD1, USP10, OGFOD1, IGBP1, TARDBP, PLEKHO2, ALDH3A2, ELAC2, CDK7, VPS33B, AFAP1, BKGD, WARS1, TBC1D15, ACSS3, ENTPD7, ESYT2, HP1BP3, CUL4B, HNRNPU, MRPS31, PAPSS2, FUT8, TLN1, RFC2, YBX1, AP3B1, MYO1E, CARS1, GNAQ, EIF3L, AKAP8, CANX, PXN, SVIL, PSAT1, AHSA1, ANXA1, OTUD4, PBK, GPNMB, MCMBP, TTC39C, PLOD2, HYOU1, GATAD2B, HNRNPA3, SDHA, NARS1, EEF1D, CPNE3, CAST, ATAD3A, UBQLN1, EXOC7, POR, RETREG3, DDX42, CKB, SEC31A, MVK, NOP9, ADGRE5, FMO1, ADD3, SCFD1, INPP1, ANXA6, GAPDH, EXOC2, HLA-A, EARS2, PPP5C, QTRT1, RTF2, MTHFD1L, CAPN1, IGF2BP2, VDAC2, ACAA1, STK3, XRCC5, PDXK, TUBB, TMPO, SND1, ACAP2, PPP2R5D, TOMM40, CTNNB1, SERPINE1, MICU2, FECH, SERPING1, JAM3, SMPDL3A, CAPN2, YWHAZ, DPP7, TRMT10C, HSPA5, NPTN, PRMT1, KANK2, WDR1, TAP1, ACLY, PRPF19, TEX10, LARP7, DLD, ATL3, VPS26B, ATXN10, TPR, NADK2, LAMP1, CDC73, KARS1, COG6, ZBTB2, MRPL37, RPS26, ICAM1, NUDT9, ACOX3, NSUN2, DRG2, LPP, PRKAG1, PDLIM7, MMS19, POLDIP2, MCCC1, SYT7, CSNK2A2, MAP4, WDR77, IGF2BP1, KHSRP, VTA1, AMPD2, UBLCP1, APEH, HLA-B, TRAP1, RBMX, KPNA4, SRRT, RCN2, BABAM2, EIF2B2, DDX17, RUVBL2, DDX23, POLR1F, GXYLT1, SACM1L, F8A1, PLBD2, HNRNPA2B1, FLT1, ACADS, RARS1, DDOST, CTSL, COPB2, TGFB1I1, CALD1, NEU2, TMEM214, LRP1, CPOX, ZFPL1, LRRC47, PBX3, EIF2B3, CDK5RAP3, COPS3, MRPL38, GPN1, OXCT1, M6PR, TRIOBP, CSF2RB, FADS2, GTPBP4, FLNC, FAP, HSP90AB1, CLTC, HSD3B7, LARP4, DIS3L2, MSN, PGGT1B, FAM50A, MAP2K6, ITPRIP, SLC12A9, RCL1, SNX4, SMU1, PRKCA, DDX3Y, MYH10, FLNB, DNM2, GALNT2, LPCAT1, RCOR1, RTCB, P3H4, HPDL, THRAP3, USO1, RASA3, PFKFB3, VPS4B, PGM3, ATP5F1B, NAPRT, TXLNA, ENAH, ATP1B3, DYNC1LI2, SLC1A3, RELB, ACSL4, PDPR, SYNCRIP, ACAD8, TRPC7, PTGIS, DBNL, FKBP9, SCAF8, FAM120A, LRRC40, ADAM10, STAT5A, HNRNPUL2, FDPS, THY1, MANBA, COASY, SPPL2A, NCDN, TAF15, ARAF, IGF2R, SHOC2, PABPC1, H2BC5, SH3GLB1, NONO, DLGAP4, SRSF4, DDX5, DYNC1I2, SLC15A4, AIFM2, ADD1, RAD21, UCHL5, TUFM, PDHA1, GSR, RNPEP, ARHGAP42, GEM, VPS45, LOXL2, AGFG1, PSPC1, ZMYND11, NDUFAF5, CTPS2, ALDH1B1, ASCC1, EIF3H, CAMK2G, P3H3, IGFBP3, AGO3, ABCE1, PRPSAP2, ACTB, SERPINB3, CTSF, NUP37, ARMC9, GTPBP6, ODR4, FARP1, SNTB1, QKI, RBM17, HAL, UBXN6, CSGALNACT2, NAP1L4, CSNK2A1, MTA2, MAPK8, PRKCD, DCPS, COPS4, PRKAA1, CD82, ILF3, UGP2, COLGALT1, DCTN4, EIF4G1, CD276, SCAMP3, NT5E, SLC16A7, C17orf58, SAFB2, ANXA4, GCC1, SAMHD1, NSFL1C, IL13RA2, DLST, PON2, HSD17B4, TPM1, ATAD1, LIPA, VPS11, CYB5R3, TNPO2, PUM3, HDGFL2, SCCPDH, STING1, PRR14L, EIF3D, SLC44A2, TM9SF2, FXR2, ACTN4, ACOT7, MFGE8, MAN1A2, ABHD17C, MAPKAP1, RNF2, PPM1A, CYP51A1, MYO1B, GSDME, CRAT, NUDT19, RPS8, P4HA2, MAPK14, MTDH, GLUL, STRAP, MAP1B, CORO1B, WASF2, P4HTM, ALDH9A1, GLYR1, EIF3M, SAE1, PPP1R12C, GOLT1B, XRCC6, VPS16, RHOT2, PCCB, PLIN3, PPP1CB, SLAIN2, DFFA, ABCF3, SNTB2, PPP1CA, PLCH1, OPTN, CRKL, DDX54, H1-2, HGS, PIGT, ACSS2, GANAB, DIPK2A, SNRPB, ATP6V1H, SRSF10, GBE1, GNB2, GFPT1, GSN, MDH1, ALPL, SRPK2, ARMC8, SAMM50, VPS33A, EIF3C, ACTN1, RPA1, BAG3, TFG, IREB2, ARCN1, TRIM21, HSPD1, PHGDH, PFKFB2, RPL5, WBP2, EXOSC9, SRSF11, CPT1A, MRPL39, SAMD11, POTEF, RPN1, SCARB1, CCDC93, CRK, DPYSL2, RNH1, HARS1, EIF2AK2, GALK1, HNRNPM, MEN1, EIF2A, AP2A2, FXR1, ACSS1, CHDH, GIPC1, PPP4R3A, GSTP1, PSMC6, RRP9, HNRNPD, H4C11, CLN5, PTPA, LETM1, RRM2B, UFL1, TBC1D23, MMP2, COIL, TRIM26, AKAP12, SIAE, MCM3, GFAP, SSB, POC1B-GALNT4, PIK3C3, MATR3, HNRNPUL1, MYLK, EIF5B, ARHGEF2, TFRC, CCT6A, ALDH6A1, PRCP, OPA1, TARS2, SQSTM1, PTGS2, PDCD6IP, SMARCE1, GNB4, VAT1, IL18R1, PTX3, UBA1, COPA, COL6A3, PPP3CC, SMN2, THBS1, CORO2B, PRRC1, FLNA, MOXD1, MMAA, EIF3J, ARPC1A, BPNT2, CASK, POGLUT3, WDR5, SERPINB12, RARS2, TCIRG1, TUBA1C, PTPN1, PRMT5, EIF5, URGCP, TPM2, YARS1, DDX24, UHRF1, LSG1, WDR47, TFIP11, TUBB6, RASA2, KPNA3, HSP90B1, WLS, MNAT1, SON, SCYL2, MTIF2, GUF1, CERCAM, RPRD1B, GNL2, NEXN, PLEC, NFYC, FHIP2A, GLT8D2, RRBP1, GNE, PSMC1, PDP1, AIMP1, NEDD4, TUBA1A, STK38, HNRNPDL, TMLHE, BCKDK, HSPH1, AKR1C1, GTPBP1, RO60, SSR1, LPCAT2, PSMD4, FEM1B, AKR1B1, HYCC1, ABLIM1, TTLL12, DBR1, PDLIM4, SLC27A4, ENO1, CIAPIN1, GMPR2, EHD2, RTN4, NIBAN1, L3HYPDH, CENPV, IKBIP, SERPINB8, CNN3, BABAM1, AKR1A1, CTNNA1, DNAJC3, MRI1, PGAM2, CNOT1, C1GALT1, DDX52, FERMT2, ATIC, SEC62, YAP1, PABPC4, TOP1, BCLAF1, SYPL1, MRPS22, B4GALT7, DDX18, MVP, VPS39, NDUFA10, NUCLEOLIN, LMAN2, SERPINB2, AARS2, ELAVL1, RDX, SLC27A3, MECP2, ESYT1, MAN1B1, NBN, CDK9, PACSIN2, SWAP70, AIDA, RBFOX1, HNRNPA0, ME2, PRKG1, RP2, NOP56, MED24, CIAO1, NUP107, CAPZA1, ABCB6, HDX, RECQL, CLINT1, GAN, RPRD1A, FKBP10, ANPEP, MDH2, WBP11, HSPA8, OGFR, POGLUT2, SERBP1, PCCA, CPSF6, NPM1, DAB2, GMPPA, CNOT12, PACSIN3, IFIT5, EPB41L2, P4HB, CAB39, DDX3X, ACADSB, PRPF40A, ADSL, RIN1, DPP4, ACADVL, SEPHS1, LMF2, MAGED2, PTER, NAMPT, G3BP1, ATP5F1A, FMR1, PPIB, ANXA2, MTHFD1, GNL1, PGM1, CAP2, EPN1, PURA, STOML2, GPS1, LDHA, SGSH, ACTR1B, MYL6B, AHNAK, GNA13, GNB1L, MACROH2A1, MGAT5, FHL1, SLC41A3, SERPINB9, EXOC5, PRKACA, JUNB, PGM2, ABCF2, SUCLA2, WTAP, SEL1L, RPL6, ARHGAP10, CPNE1, WDFY1, LRPAP1, NES, PAAF1, POTEI, PRDX4, TNFRSF11B, PDE12, CD47, UHRF2, GNAI2, SEC24C, ADPRS, PURB, QARS1, RETREG2, BTN2A1, PTCD3, GBP2, AP1B1, PTPN11, P4HA1, ATP6V1C1, ACOT8, ATP2A2, TCP1, ACTBL2, CCDC146, IVD, SNW1, DSC1, ATG9A, DNAJC17, ZMPSTE24, CKAP5, HARS2, SORD, IRGQ, SRP72, SMPD1, EWSR1, SRSF7, B3GALT6, HNRNPF, IGSF8, ADH5, TWF2, S100A8, ACSL3, PRKACB, DCN, YBX3, COL1A1, PARP12, SEPTIN8, CKAP4, PTGR3, RBM28, GAPDHS, CTPS1, DUSP12, BCAT2, CCT2, CELF1, APOD, OXA1L, CARD9, CCDC6, MARCKS, PBDC1, BCCIP, CCT7, COG1, CDC23, LMAN1, COL6A1, S100A7, CYP7B1, QNG1, RNPS1, SERPINH1, DEK, CTIF, ATG3, AKT1S1, HMOX2, NAA16, HNRNPC, PSMD13, RPLP0, FYTTD1, GPI, ERAP1, CLIP2, NKRF, ANO6, ATG7, SARS2, TUBB4A, NAALAD2, DKC1, AP2B1, MRGPRF, DBN1, TGFBI, GSS, TRMT1, ABCD3, CTBP1, MPZL1, EIF2S1, ISY1, MYOF, GTF2H2C, STAT2, RPL3, TRIM32, USP14, BZW1, MARCKSL1, ARG1, G3BP2, ASMTL, CLCN3, RSL1D1, CTSB, PRPSAP1, QPCTL, GGCX, AFG2A, ALDOA, SCFD2, CCDC22, ARPC1B, STXBP3, SNX18, NUCB2, SNX33, RBBP5, ACO1, PDXDC1, RBM45, PLD3, BST1, ABR, PICALM, PSMD6, GNL3, PPP2R1A, GNA11, DHCR7, MAPK3, APEX1, SNRNP40, ALOX12B, MMP3, CNN2, PPP1R12A, EFR3A, GDE1, UGDH, KIF2A, SEPTIN4, RPP38, UBR7, TNFAIP2, DHX15, TGOLN2, PSMD1, H1-5, GTF3C3, PPP2R2A, HSPBP1, GUSB, PTGS1, MAP2K1, H1-3, GLMP, ARL6IP5, SPIN1, SLC4A1AP, PAPSS1, COQ8B, PSAP, LMNA, MAPK1, RRP7A, MCAT, GUCY1B1, EIF3I, HNRNPK, PCK2, NUB1, ACAA2, TMEM106B, RPS2, RIC8A, ALDH1A1, EHD4, STX18, PDIA4, PSIP1, SRP54, RBBP4, TMEM43, AIMP2, RBM14, PPP1CC, CPSF3, SRSF5, DDX21, SF1, GTF2I, PIGK, AHCYL2, JAK1, PPT1, NCOA5, STAT6, ABCB7, CTNND1, CALR, DSP, NXF1, CCNK, TPBG, TAP2, NPLOC4, ILF2, SHFL, USP39, DRG1, CLPX, CDK11B, EML3, HLA-C, OGDH, NUBP1, HEXB, ACTR2, PRPS1, ANXA5, LIMA1, ATP1A1, ACADM, ZFR, LZTFL1, DDAH1, RELA, GFPT2, ASPH, IDH3B, TCERG1, HDHD5, RHOT1, LANCL1, CSDE1, MAP4K4, PARVA, MAP3K7, PI4K2A, FBL, PCOLCE, RANGAP1, RAE1, SLC3A2, PAFAH1B1, SLC7A1, OSBPL9, SRSF6, RPS4X, PCYOX1, HK1, SRM, PYGB, NOP2, PROCR, TPP1, NANS, SPARC, SLC35E1, ANXA7, C1orf198, VCP, MIPEP, CPQ, TMX3, PAIP1, TNPO1, PVR, ERO1A, DENND10, PCYT1A, P3H1, HSP90AA1, CHORDC1, PARP1, SIDT2, HSPA1B, THOP1, SLC44A1, TRAF2, CD44, U2AF2, CAPN5, DNAJB12, CAVIN3, MRPS35, PRNP, CTSK, WASL, EEFSEC, LMCD1, RFC3, GMPPB, MBNL1, CPM, RCN3, ALDH18A1, ALCAM, CD63, ECI2, SLC16A1, LIG4, EIF3G, SRPRA, PRDX3, FN1, LRRC59, ERCC3, POLR3F, LIMS4, SGPL1, HEATR3, CALU, BPNT1, VASN, DNAJB4, AP2A1, ACTC1, SMAD2, ALDH2, MLST8, FADS3, ITGB1, PES1, TSR1, ITGB5, DNM1, SGCD, GAA, HSPB1, OSBPL3, SCARB2, MMUT, LPAR1, HNRNPL, SUMF1, NT5DC3, SERPINB6, TMEM87B, ALDH7A1, NHLRC2, CDK6, DDX41, MYH9, RFC4, EIF2S3, PDLIM1, DNAJB1, ATP2C1, HNRNPR, BRIX1, CAMK1, ADH1B, GDI1, ACOX2, GNB1, ALDH1L2, SLC1A5, RPS3, HTRA2, STAM2, MME, EPM2AIP1, RPL13, KIAA2013, ATP6AP1, CTSD, AGPS, PTK7, NOC4L, MCM4, PKM, INTS11, SLC25A3, STXBP1, PLCD3, SRSF2, PHKG2, THOC6, MYG1, TNC, ANKRD36C, NELFB, LONP1, STAT1, SLC12A6, QPCT, SETD3, GALNS, DPP8, GLB1, VPS53, EIF3B, MCM6, FBP1, DAG1, COL1A2, WNT5A, COPB1, YARS2, AGO2, FUCA1, PAF1, FBXL8, IMPACT, TSKU, MECR, POLR1C, COPS5, TBC1D20, NELFA, CTSZ, SLC11A2, KCTD12, ACP2, RPSA, IDE, SUN2, SERPINB5, PDLIM5, ADA, ARSA, CARS2, TIMM50, VPS4A, ALG2, TOR1B, PTBP1, GNAS, ARHGAP1, DAP3, TCEA1, THOC1, ASCC2, CPSF2, FUCA2, DPP9, ZYX, PRMT3, TARS3, SLC39A14, TRA2A, MMP1, HSPA12A, INTS6, OSBPL8, LAP3, AASS, LARP4B, INF2, ZNF326, DNAJC10, BLMH, ETFA, GTPBP10, CPA4, PMPCA, SLC16A3, STT3B, NIBAN2, SERPINE2, SLC7A6, LMNB1, DNAJB11, SEPTIN9, COL16A1, KLC2, STK38L, GCLC, HACL2, PLXNB2, ALDOC, PGM2L1, TUBB3, FBLN5, EXOC1, PYGL, PABPN1, SHMT2, EXOC6B, PIK3R4, ITGB3, DLAT, DDRGK1, SUCLG2, RDH10, SERPINB1, PLRG1, MRPS27, MRPS5, THOC3, DHCR24, HNRNPH3, PRORP, NUDC, KLHL22, SGCE, LASP1, LARS2, CUL1, PTGR1, CERT1, ATP2B4, VPS26A, CNOT3, DNTTIP1, CTNNBL1, XXYLT1, PCBP1, ABHD5, CD55, PDIA3, FBLN1, OSBP, SERAC1, NDE1, CSNK1A1, NAP1L1, CEP135, GNAI3, COPG1, SCD, GNAI1, IFI16, FTSJ1, HSD11B1, MAP2K3, GET3, ARMCX3, CSTF2, SEC13, FSTL1, TBC1D17, ABCD1, EPS15L1, SET, H6PD, SEC61A1, HSPA2, JUP, KBTBD11, MTM1, CTTN, RPL7A, GNS, ANTXR1, SLFN5, IRF2BPL, HELLS, UROD, AMPD3, EXOSC10, PHLDA1, POF1B, RPL29, RPL14, SELENBP1, LOXL1, ATCAY, AIFM1, EHHADH, CHID1, AGO1, TFB2M, PAPOLA, FNTA, ACBD3, NAPG, NIF3L1, ME1, SCYL1, ADPGK, HABP2, APP, POTEJ, MVD, CNN1, DHRS7, GOT2, FILIP1L, ATP6V1A, GBA1, CAPZA2, HNRNPA1, UNC45A, MRPS9, SELENOO, SIL1, CORO1C, PPP3CA, NEGR1, DSG1, VCL, BCKDHB, TXNRD1, ATP6V0A2, NDUFS1, MTMR6, QSOX1, AIP, ACIN1, MXRA5, HOMER3, RIOK1, PSMD2, PDIA5, HM13, FBXO21, RCN1, ACTG1, APOL2, TUBB2A, LMBRD1, COLEC12, PUF60
Column: elife-68312-supp1.xlsx-METTL14-data-gene_name

Paper: PMC8313237
